Paper: PMC5672932
Source: Rummagene, which extracts columns of genes from supplementary tables. Genes are given as human symbols even where the study used another organism, and not in the table's order.

Column: bjc2017291a.nxml--Gene_symbol
Caption: the fold change of which was <0.03 (Table 1), were applied to the analysis. **Table 2**  Top 30 gene targets of 10 miRNAs applied to Target Mining using the online software programme miRDBLOC102725516NRIP1SLC35F1HIATL1ENTPD6APH1AHMGB3BIRC6STK40ATG4AMETAP2PIGMSYT12OTX1PTP4A1MGEA5TNCRORBFAM105AMEF2CFBXO33ARIH1HMGCLL1PLXDC2ATP2A2ARHGAP36GXYLT1SEC24BRAPGEF4UBQLN4
Genes (29): APH1A, ARHGAP36, ARIH1, ATG4A, ATP2A2, BIRC6, ENTPD6, FBXO33, GXYLT1, HMGB3, HMGCLL1, MEF2C, METAP2, NRIP1, OGA, OTULINL, OTX1, PIGM, PLXDC2, PTP4A1, RAPGEF4, RORB, SEC24B, SLC35F1, SLC71A2, STK40, SYT12, TNC, UBQLN4
